Paper: PMC11701194
Gene lists read by software from the paper's tables and supplementary files (Rummagene). Names were converted to human gene symbols, whatever the organism studied; row order is not kept.

Column: DOM-27-719-s001.pdf-0-PD-L1
Genes (13): CX3CL1 SLAMF1 CD274 CXCL9 OSM CD5 CXCL10 IL6 TNFSF14 CD6 CCL23 CCL3 TGFA
